Paper: PMC4041454 (part 4 of 4)
Gene lists read by software from the paper's tables and supplementary files (Rummagene). Names were converted to human gene symbols, whatever the organism studied; row order is not kept.

Column: supp_gku281_nar-03481-x-2013-File007.xlsx-SupplementaryTable6-Unnamed_4
Caption: SUPPLEMENTARY DATA
Genes (872): AADAT, AAK1, AARS1, ABCA4, ABCB7, ABCD4, ABRAXAS1, ACAD11, ACAP2, ACAP3, ACBD5, ACD, ACHE, ACOT8, ACTR2, ACTR6, ACTR8, ADAD2, ADAM10, ADIPOR1, ADNP, ADPRHL1, ADSL, AFTPH, AGPAT1, AKAP13, AKTIP, ALAD, ALAS2, ALDOC, ALKBH8, AMPD2, ANG, ANK3, ANKIB1, ANKRA2, ANKRD11, ANTXR1, AP1G2, APLP2, APOF, APOM, AQR, ARFGEF1, ARFIP1, ARHGAP30, ARHGEF2, ARID4A, ARL16, ARL6IP4, ARMC5, ARRB1, ARRDC3, ARSD, ASAH2B, ASB1, ASB6, ATAD1, ATF4, ATG12, ATM, ATP11B, ATP2C1, ATP6V1D, ATP9A, B3GALT4, BACE1, BANF1, BAZ2B, BBLN, BFAR, BIRC6, BIVM, BLZF1, BNIP2, BORCS7, BRCA2, BTD, BTF3, BTG1, BZW1, C10orf88, C12orf57, C12orf60, C15orf40, C19orf12, C19orf25, C19orf47, C1D, C1GALT1C1, C1orf52, C1orf56, C20orf144, C3orf18, C9orf78, C9orf85, CACNB3, CAP1, CAPRIN1, CARS1, CASP3, CCDC14, CCDC25, CCDC85A, CCDC93, CCNB1IP1, CCNDBP1, CCNH, CCNY, CD79A, CD8A, CDC42EP3, CDC50A, CDK7, CEP170, CEP290, CEP57, CEP63, CFAP77, CHMP5, CHRNB1, CIAO1, CILK1, CIZ1, CLASP1, CLDN7, CLDND1, CLTB, CLTC, CMTM6, CNBP, CNOT1, CNOT6L, CNOT8, CNPY3, COG3, COMMD4, COMMD5, COMMD6, COMT, COPG2, COPS8, CPEB3, CPNE9, CPS1, CPSF4, CPSF6, CPT1B, CREB3L3, CRNKL1, CRYM, CSAD, CSNK1E, CSNK1G3, CSNK2A2, CSNK2B, CST3, CTR9, CTTNBP2NL, CUL4A, CUL7, CUTA, CXADR, CYFIP1, DCAF16, DCBLD2, DCDC1, DCLRE1C, DCP1B, DCUN1D2, DDIT3, DDX20, DELE1, DENND1A, DENND4C, DEPDC4, DERL1, DGUOK, DHFR2, DHPS, DHRS11, DHRS7B, DHTKD1, DHX57, DIS3, DNAI4, DNAJA2, DNAJB14, DNAJC2, DNASE1L1, DNM1L, DNMT3A, DNTTIP2, DOCK3, DPP10, DPP8, DPY19L4, DUSP12, DUSP19, DUT, DYNLRB2, DZIP3, E2F5, EAF1, EBAG9, EEF1A2, EEF1B2, EFCAB7, EHMT1, EIF1, EIF2AK1, EIF3M, EIF4E, EIF4EBP1, ELAVL1, ELMOD2, ELOC, ELOVL5, ENO3, EP400, EPB41L1, EPDR1, EPS15, ESYT1, ETF1, ETFRF1, EXOC1, EXOC2, EXOC3, EXTL2, EYA3, FAAP20, FAM156A, FAM174B, FAM50B, FBXL16, FBXL17, FBXL3, FBXO11, FBXO22, FBXW8, FCF1, FEV, FHL3, FICD, FKBP3, FNBP1L, FPGS, FRAT1, FUBP3, FUZ, FYRD1, FZR1, G3BP2, G6PD, GABARAPL2, GABRB3, GAK, GALK2, GAPVD1, GAR1, GARRE1, GBA2, GCC1, GCLM, GCOM1, GGA1, GGCT, GHDC, GLIPR1L2, GLT8D1, GMPR2, GNA12, GNAI2, GNAI3, GNAL, GNPDA2, GOLIM4, GON7, GOSR1, GPR155, GPX1, GRB2, GREB1, GRK4, GSTO1, GSTO2, GTF2A1, H3-3B, H3C12, HACL1, HAUS6, HDAC9, HDDC2, HDHD2, HEATR5B, HEBP2, HEPACAM2, HIPK1, HIPK2, HMGN4, HNRNPA1L2, HNRNPU, HPF1, HPS5, HSCB, HSPA5, HSPBAP1, HYAL2, HYDIN, ICA1, IER5L, IFI35, IFRD1, IFT20, IFT81, IGBP1, IK, IL12RB1, IMPA1, INTS7, IPPK, IRF6, IRF7, ITGA3, ITGB1, ITGB1BP1, ITM2C, ITPKB, IZUMO1, JHY, JRKL, KALRN, KBTBD2, KCNH6, KCTD14, KCTD2, KDM4D, KIAA0319L, KIF27, KIF3B, KIF5A, KLF2, KLHL18, KLHL20, KLHL28, KRABD2, KRAS, KRCC1, KRIT1, KRR1, KSR2, LANCL1, LARS1, LATS1, LBP, LDB3, LEAP2, LEPROT, LEPROTL1, LETMD1, LIMK2, LNX2, LONP2, LRATD2, LRP10, LRRC1, LRRFIP1, LRRFIP2, LSM3, LUC7L, LZTFL1, MAD1L1, MAD2L1BP, MAGED1, MAGED2, MAGEF1, MAGI1, MANSC1, MAP2K3, MAP2K5, MAP4K3, MAP7, MAPDA, MAT2B, MATN2, MBD2, MBD5, MBNL1, MBTD1, MEA1, MED7, MEFV, MEIG1, MEN1, METTL5, MFAP3, MFSD11, MGAT2, MIA3, MIGA1, MINDY3, MINPP1, MLN, MMADHC, MOGS, MOSPD2, MOSPD3, MPZL3, MRPL3, MRPL35, MRPS10, MRPS21, MRTFB, MSL3, MST1, MTMR9, MTPN, MTRF1L, MTX2, MXI1, MYADM, MYL12A, MYL6B, MYO1C, MYT1L, NARS1, NASP, NAT14, NAV2, NBN, NBPF10, NCBP2, NDFIP2, NDRG4, NDUFAF2, NDUFC1, NECTIN2, NEK11, NF2, NFATC2IP, NFIC, NFX1, NFXL1, NGRN, NHP2, NIPBL, NKIRAS1, NLK, NME2, NME7, NOL7, NR2F2, NSD3, NTAN1, NUB1, NUBP1, NUDT12, NUDT15, NUFIP1, NUMA1, OCIAD1, OCLN, ODAD4, OGFOD1, OLFM1, OPA1, OPCML, OSBPL11, OSBPL7, OSBPL8, OSGEPL1, P4HA2, PAFAH2, PAK2, PAPSS1, PAQR5, PARP11, PARP3, PARP4, PATZ1, PCBP2, PCCA, PCF11, PCK2, PCM1, PCSK6, PCTP, PDCD2, PDCD6IP, PDE11A, PDE4D, PDPK1, PEMT, PEX7, PHAX, PHC1, PHF20L1, PHKB, PIGH, PIGM, PIGV, PJA2, PKD1L2, PKIG, PKLR, PKN1, PLA2G6, PLD4, PLPBP, POFUT2, POGZ, POLH, POLL, POLM, POLR1D, POLR3A, POLR3C, POLR3D, POMP, POU2F1, PPIL2, PPM1B, PPME1, PPP1R1B, PPP2CB, PPP3R1, PREPL, PRIMPOL, PRKAB1, PRKACB, PRPF6, PRSS16, PRSS27, PSEN1, PSRC1, PTGFRN, PTGR2, PTGR3, PTK6, PTPN12, PTPN6, PURB, PUS3, QNG1, RAB20, RAB24, RAB25, RAB27A, RAB41, RABGAP1L, RAD1, RAD23A, RAD50, RALA, RALGAPA1, RARS1, RASA1, RAX2, RBM12, RBM3, RBM34, RCHY1, RD3, RER1, RFNG, RFX3, RGS5, RHOA, RING1, RINL, RLIG1, RMND1, RMP64, RNASE4, RNF135, RNF14, RNF144B, RNF208, RNF214, RNF216, RNF6, RNFT2, RNMT, RO60, ROMO1, ROPN1, RPGR, RPL13, RPL14, RPL15, RPL23, RPL26L1, RPL36, RPL9, RPLP1, RPP14, RPS18, RPS27, RPS3A, RPS6KA2, RPS6KA3, RPSA, RSL24D1, RSPH3, RTL8C, RTN4, RUBCN, RUNDC1, SAXO2, SCAMP1, SDCBP2, SDHAF1, SDHAF3, SDHD, SEC16A, SEC24A, SEL1L, SEMA4A, SENP2, SERINC3, SERPINB8, SESN1, SETX, SF1, SF3A1, SH2B1, SH2B3, SHARPIN, SHOC2, SIRT3, SLC25A20, SLC25A3, SLC25A46, SLC34A1, SLC35A1, SLC35B2, SLC35D2, SLC35E1, SLC35H1, SLC37A3, SLC38A10, SLC38A9, SLC39A4, SLC44A1, SLC4A1AP, SLC9A8, SLU7, SMARCC2, SMARCD3, SMC6, SMCHD1, SMPD1, SNRNP200, SNRPN, SNX3, SOCS5, SON, SPAG1, SPAG8, SPG11, SPPL2A, SPTBN4, SPTY2D1, SRBD1, SRP19, SS18, SSR2, ST7, STAMBP, STAMBPL1, STARD13, STAU2, STK32A, STN1, STX12, STX16, STX18, SUGCT, SUMO1, SYF2, SYNJ2BP, TADA3, TAF1A, TAF1B, TAF1D, TAF7, TAF9, TARS1, TATDN1, TAX1BP1, TBC1D5, TBC1D9B, TBPL1, TCEA1, TCF12, TDP1, TECPR2, TERF1, TES, TFAP2A, TFG, TFIP11, TGOLN2, THAP1, THAP10, THAP12, THAP2, THAP5, THOC5, THUMPD3, TIAL1, TIPRL, TIRAP, TJP3, TKFC, TLCD5, TLE2, TLE5, TLN1, TMED7, TMED8, TMEM127, TMEM130, TMEM181, TMEM216, TMEM267, TMEM33, TMEM44, TMEM87A, TMF1, TNFRSF6B, TNRC6B, TOMM20, TOR1AIP1, TPM1, TRAK1, TRAPPC6B, TRIB3, TRIM16, TRIM27, TRIM3, TRIM33, TRIM39, TRIM4, TRIM41, TRIM44, TRIM67, TSC1, TSNAX, TSTD1, TTC14, TTC17, TTC34, TTF1, TUSC3, TWF1, TXN2, TXNL1, TYW2, UBA5, UBA6, UBE4A, UBL4A, UBLCP1, UBP1, UBTF, UGP2, UNC45A, UNKL, UPF2, UQCC1, URB1, USE1, USF1, USF3, USP1, USP11, USP22, USP32, USP36, USP38, USP49, VAC14, VPS13B, VPS16, VPS41, VPS4B, VTI1A, WARS1, WBP2, WDR33, WDR45, WDR5B, WDR87, WTAP, XPNPEP3, XPO5, XRCC2, YIPF5, YTHDC1, YWHAB, YWHAZ, ZBTB35, ZC3H10, ZCCHC9, ZCRB1, ZDBF2, ZDHHC21, ZDHHC4, ZFAT, ZFC3H1, ZFP41, ZFP91, ZFPL1, ZKSCAN1, ZMAT3, ZMYM6, ZNF160, ZNF184, ZNF205, ZNF214, ZNF251, ZNF256, ZNF267, ZNF3, ZNF318, ZNF320, ZNF391, ZNF394, ZNF415, ZNF430, ZNF443, ZNF451, ZNF471, ZNF493, ZNF503, ZNF506, ZNF512, ZNF517, ZNF519, ZNF544, ZNF548, ZNF549, ZNF552, ZNF558, ZNF570, ZNF573, ZNF580, ZNF582, ZNF585A, ZNF586, ZNF616, ZNF622, ZNF629, ZNF641, ZNF654, ZNF658, ZNF677, ZNF682, ZNF773, ZNF791, ZNF792, ZNF81, ZNF836, ZNF84, ZNF846, ZNF91, ZSCAN16, ZSCAN21, ZSWIM3, ZZZ3

Column: supp_gku281_nar-03481-x-2013-File007.xlsx-SupplementaryTable6-Unnamed_5
Caption: SUPPLEMENTARY DATA
Genes (802): AADAT, AAK1, ABAT, ABCC4, ABCC8, ABCD4, ABHD12, ABLIM1, ACACA, ACE, ACER3, ACOXL, ACSL3, ACSL4, ADAD2, ADAM10, ADGRV1, ADNP, ADSL, AFF3, AFTPH, AGAP1, AGBL4, AGR3, AGTPBP1, AHCYL1, AHI1, AHNAK, AKAP11, AKAP13, AKR1C2, ALAS2, ALCAM, ALDH1A2, ALKBH8, ALPK1, AMBRA1, AMN, AMN1, ANK3, ANKIB1, ANKRA2, ANKRD11, ANKRD29, ANXA5, AP1G2, APLN, ARAP2, ARFGEF3, ARFIP1, ARG1, ARHGAP24, ARHGAP28, ARID4A, ARID5B, ARL4A, ARMC8, ARRB1, ARRDC2, ASAP2, ASCL4, ASZ1, ATF4, ATG12, ATL1, ATP11B, ATP2B1, ATP2B3, ATP2C1, ATP6V1C2, ATP6V1D, ATP9A, B3GALNT1, B4GALT1, B4GALT5, BBX, BCR, BEST1, BFAR, BICD1, BIRC6, BMPR2, BNIP2, BRAF, BTD, BTNL2, C15orf40, C19orf12, C1orf116, C1orf210, C20orf144, C9orf85, CACNG6, CADPS, CADPS2, CALCOCO2, CAMK1D, CAMK1G, CAPS2, CARMIL1, CARTPT, CAST, CBY3, CCBE1, CCDC102A, CCDC149, CCDC152, CCDC158, CCDC25, CCDC83, CCDC85A, CCDC91, CCL5, CCN6, CCNG1, CCNO, CCNY, CD34, CD44, CDC42EP3, CDC42SE2, CDH4, CDH7, CEBPG, CEP57, CERKL, CERT1, CFAP77, CFAP92, CGRRF1, CHI3L1, CHODL, CHRNA5, CLASP1, CLCN1, CLDN16, CLEC10A, CLEC12A, CLEC4C, CLGN, CLSTN2, CLTC, CNBP, CNNM2, CNOT8, CNPY3, CNRIP1, COG3, COG5, COL23A1, COL4A2, COL4A3, COL5A2, COLEC12, COPB1, CORO2A, CORO2B, CORT, CPB1, CPEB3, CPM, CRACD, CREB1, CRNKL1, CRYM, CSAD, CSF1R, CST3, CTBP2, CTBS, CTNNA3, CTTNBP2NL, CUEDC1, CUX1, CYFIP2, CYP2U1, CYTH3, DCBLD2, DCLRE1C, DCP1B, DDAH1, DDO, DDX17, DEGS1, DENND1A, DERL1, DGKI, DHX40, DISC1, DMAC2L, DNAH14, DNAH8, DNAI4, DNAJA2, DNM1L, DOCK1, DOCK3, DOCK7, DPP10, DPP8, DPYSL5, DTNA, DYRK2, E2F5, EFCAB7, EFHC2, EFNA5, EFNB2, EGFR, EHMT1, EIF2AK1, EIF4E, ELMOD2, ELOC, ELOVL5, ENOX1, EPHA7, EPS15, ETF1, ETV6, EXOC2, EXTL2, EYA3, F2RL1, FAM110B, FAM117B, FAM135A, FAM13A, FAM174B, FAT1, FBLN1, FBXL17, FBXL3, FBXO42, FBXW8, FCAR, FCHO2, FCHSD1, FCRLA, FERMT2, FEZ2, FGF14, FGGY, FHL2, FKBP3, FLCN, FMO2, FNBP1L, FNDC3A, FOLH1, FOS, FOXN4, FOXO3, FPGS, FRAT1, FRAT2, FTH1, FXYD3, FXYD5, FYRD1, FZD1, G6PC1, G6PD, GABRB3, GADD45G, GALK2, GALNT9, GARRE1, GAS7, GBA2, GCOM1, GDPD1, GGCT, GIMAP2, GLP2R, GLRX2, GNA12, GNAI3, GNAL, GORASP1, GOT1, GPM6B, GPR155, GPR37, GREB1, GRIK1, GRIN2B, GRM7, GSG1, GSTO1, GSTO2, GUCY1A1, GUCY2D, H3-3B, HACD3, HACL1, HDAC9, HDDC2, HEATR5B, HEBP2, HECW2, HELZ, HEPACAM2, HGD, HHLA1, HIGD1A, HIPK2, HMGCR, HNRNPA1L2, HNRNPU, HOOK3, HOXC6, HOXC8, HOXC9, HPCAL1, HSD17B12, HSPBAP1, HTRA4, HYDIN, ICA1, ICE1, IFI35, IGBP1, IGFBP1, IGFBP3, IGSF3, IKZF2, IL10RB, IL1RAP, IL1RN, IL22RA2, INTS7, IP6K3, IPO11, IQCB1, IRAK1BP1, IRF6, ITGA5, ITGB1, ITGB4, ITIH4, ITM2B, JADE1, JAG1, JMJD1C, KALRN, KBTBD11, KBTBD2, KCMF1, KCNA6, KCNC2, KCNC4, KCNH2, KCNH6, KCNIP1, KCNK1, KCNN2, KCTD14, KCTD3, KIAA0319L, KIF13B, KIF27, KLHL20, KPNA3, KRT16, KRT32, KSR2, L3MBTL3, LAMA3, LARP1, LAT2, LBP, LCLAT1, LDB3, LEAP2, LEP, LHFPL1, LMOD3, LONP2, LONRF1, LONRF2, LPIN2, LRBA, LRRC1, LRRC70, LRRFIP1, LRRFIP2, LYZ, MACF1, MAD1L1, MAD2L1BP, MAF, MAGI1, MAOA, MAP1B, MAP2K5, MAP3K12, MAP7, MAX, MBD2, MBD4, MBNL1, MBOAT2, MCTP1, ME1, ME2, MEGF9, MET, MGAT2, MIA3, MIGA1, MLN, MMP16, MPZL3, MRPL57, MRTFB, MSGN1, MTHFD1L, MTMR3, MTMR6, MTMR9, MTPN, MTSS1, MUSK, MYCBP2, MYH10, MYL12A, MYLK, MYO3B, NARS1, NASP, NATD1, NAV2, NBEA, NBN, NBPF1, NCKAP1, NCOA1, NDFIP1, NDFIP2, NDP, NDST3, NDUFAF2, NEDD4, NEK11, NETO1, NFASC, NFAT5, NFIA, NFIB, NFIC, NFX1, NFXL1, NIBAN1, NIN, NLK, NME7, NOTCH2, NR1I2, NR2F2, NR5A2, NRP1, NSD3, NTN4, NUCB2, NUCKS1, NUDT12, NUDT9, NUFIP1, OCLN, OGFOD1, OLA1, OLFML1, OPCML, OPRK1, OPRM1, OR13C3, OR2A4, OSBPL1A, OSBPL8, OXR1, PAG1, PAIP2B, PAK2, PAN3, PAPSS1, PAQR7, PARD3, PARD6G, PARP11, PARP4, PARVA, PBOV1, PBX1, PBX3, PCARE, PCBP2, PCCA, PCDHB7, PCDHGA2, PCTP, PDCD4, PDE10A, PDE11A, PDE4D, PDE6A, PEMT, PERP, PGLYRP2, PHACTR2, PHAX, PHF8, PHLDA1, PHLDB2, PIGH, PIGM, PIGV, PKD1, PKD1L2, PKN1, PKNOX2, PLAAT3, PLP1, PLPPR1, PLXDC2, PMAIP1, POFUT3, POGZ, POLH, POLR3A, POPDC1, POTEB, POU2F1, PPA2, PPIL2, PPM1A, PPM1H, PPP2CB, PPP2R2C, PPP3CA, PPP4R2, PPTC7, PRDM1, PRKCA, PRPS2, PSEN1, PTGR2, PTGR3, PTPDC1, PTPN12, PTPN13, PTPRC, PTPRR, PTPRT, PUM2, PUS3, PXDN, PXDNL, QNG1, QTMAN, R3HDM2, RAB1A, RAB20, RAB27A, RAB37, RABGAP1L, RALA, RALYL, RANBP3L, RASGRF1, RBM47, RCN1, RCOR1, RD3, RDH11, RELN, REPS1, REPS2, RER1, RFX3, RGMB, RGS12, RGS2, RHOJ, RILPL2, RIN2, RIPOR2, RLN1, RNF103, RNF111, RNF14, RNF144B, RNF152, RNF19A, RNF216, RNF6, RO60, ROBO3, ROCK1, RPGR, RPL7, RPLP1, RPS6KA2, RREB1, RTL4, RTN4, RUNDC1, RYBP, SAXO2, SCD5, SCGB2A1, SDCBP2, SEC24A, SEC24B, SEL1L, SELENBP1, SEMA3C, SEMA3E, SEMA5A, SEPHS2, SERPINA5, SERPINB6, SESN1, SETX, SFMBT2, SFRP2, SGCD, SGK3, SH3GLB1, SH3YL1, SHISAL2A, SHISAL2B, SHOC2, SHROOM3, SI, SIAH1, SIX4, SLC10A7, SLC13A1, SLC1A1, SLC22A25, SLC25A12, SLC25A20, SLC26A7, SLC35F2, SLC35F4, SLC38A1, SLC38A10, SLC38A9, SLC43A1, SLC4A1AP, SLC7A1, SLC8A3, SLC9A8, SLCO6A1, SLFNL1, SLIT3, SLITRK3, SMCHD1, SNRPN, SNX25, SOCS2, SORL1, SOX4, SOX6, SPAG1, SPAG8, SPON2, SPRED1, SPRED3, SPTBN1, SRGAP3, SRI, SRPK2, SS18, ST6GAL1, ST6GALNAC3, ST7, STAMBP, STARD13, STAU2, STMN1, STN1, STRBP, STX16, STX18, STX19, STXBP5L, STXBP6, SUGCT, SUSD6, SYK, SYNJ2BP, SYNPO2, SYT7, TADA3, TAF1A, TAF1B, TAF1D, TAFA1, TAFA4, TANC1, TARS1, TAX1BP1, TBC1D5, TBC1D9, TCF12, TES, TFDP2, TGFBR2, THAP2, THOC5, THSD1, THUMPD1, TJP1, TLE1, TLR1, TLR6, TMEM18, TMEM220, TMEM38B, TMEM63C, TMEM87A, TMOD3, TMPRSS3, TNFAIP2, TNFSF11, TNRC6B, TOM1L1, TOR1AIP1, TOX2, TOX3, TP53AIP1, TP53BP2, TPD52L1, TPM1, TRAK1, TRIM33, TRIM36, TRIM44, TRIM68, TRUB1, TSC22D1, TSPYL2, TTC17, TTF1, TUSC3, TXNDC16, TXNL1, TYW2, UBE4A, UGP2, UGT1A4, UGT3A2, UHRF2, ULK2, USF3, USP14, USP22, USP32, USP36, USP49, UST, UTP14C, VAC14, VAPA, VEGFA, VPS13B, VPS13D, VPS16, VPS41, VPS54, VTI1A, WDFY3, WDR5B, WDR72, WFDC5, WRNIP1, WSB1, WTAP, WTIP, XCL1, XDH, XPNPEP3, XRCC2, YAP1, ZC3H14, ZCRB1, ZDHHC21, ZFAT, ZFC3H1, ZFHX3, ZMYND11, ZNF365, ZNF407, ZNF462, ZNF519, ZNF552, ZNF582, ZNF644, ZNF785, ZZZ3

Column: supp_gku281_nar-03481-x-2013-File007.xlsx-SupplementaryTable6-Unnamed_6
Caption: SUPPLEMENTARY DATA
Genes (207): ABCC4, ABHD12, ACER3, ACOXL, ACP3, ADD3, AFF3, AGTPBP1, AHI1, AMN, ANK3, ANKRA2, ANKRD29, ARFGEF3, ARHGEF2, ARL4A, ATP11B, BICD1, C1orf116, CADM1, CAMK1D, CARTPT, CAST, CCDC91, CERT1, CLCN1, CLGN, CLIC4, CLSTN2, CMPK1, CNNM2, CORO2A, CPNE7, CTBP2, CTTNBP2NL, CUEDC1, CUX1, DCBLD2, DDAH1, DDX17, DENND1A, DENND4C, DGUOK, DHX32, DISC1, DMAC2L, EBAG9, EGFR, EHMT1, ETV6, FAM117B, FAM174B, FAM50B, FBXO42, FGGY, FOXO3, FOXQ1, GALK2, GAPVD1, GBA2, GNA12, GOLPH3L, GPM6A, GPM6B, GREB1, GRM7, GUCY1A1, HDAC9, HEPACAM2, HES6, HMGCR, HNRNPA1L2, HORMAD1, IFRD1, IL1R2, IMPA1, IQCB1, IRF6, JAG1, JAG2, JMJD1C, KCNC2, KCNJ12, KCNN2, KCTD14, KRR1, LAMA3, LAT2, LRBA, LRRFIP2, MACF1, MAD1L1, MAGI1, MAOA, MAP3K12, MAX, MBNL1, MBOAT2, MCTP1, MIA3, MRTFB, MTHFD1L, MTSS1, MYLK, NBPF1, NCALD, NET1, NFIA, NFIB, NFIC, NFX1, NIN, NR5A2, NUCB2, NUCKS1, NUDT9, NUFIP1, NUMA1, ODAD4, OSBPL1A, PAG1, PARD3, PARP11, PBOV1, PBX1, PBX3, PCDHGA2, PCF11, PDCD4, PDE4D, PHF8, PHLDB2, PIGV, PKLR, PPM1B, PPP3CA, PRKCA, PTGR2, PTPRC, PXDN, QTMAN, RAB27A, RALYL, RANBP3L, RBM3, RBM34, RD3, RDH11, RER1, RGMB, RINL, RNFT2, RPL13, RPL22, RPLP1, RSL24D1, SCGB2A1, SEL1L, SEMA3C, SEMA3E, SEMA5B, SFMBT2, SHOC2, SLC10A7, SLC38A10, SLC38A9, SLIT3, SMARCD3, SOX6, SPON2, SPTBN1, SRGAP3, SRPK2, ST6GAL1, ST6GALNAC3, ST7, STK31, STXBP5L, SUGCT, SUSD6, SYT7, TARS1, TATDN1, TBX3, TCF12, TFDP2, THOC5, THUMPD3, TLCD5, TLE1, TLN1, TNFSF11, TOMM20, TSPYL2, TXNDC16, TYW2, VPS13B, VPS13D, WNT5A, XBP1, XDH, YWHAZ, ZFAT, ZFHX3, ZFP91, ZNF682, ZNF827

Column: supp_gku281_nar-03481-x-2013-File007.xlsx-SupplementaryTable6-Unnamed_7
Caption: SUPPLEMENTARY DATA
Genes (229): ABAT, ABCC4, ABLIM1, ACACA, ACSL3, ADGRV1, ADNP, ADPRM, AFF3, AHCYL1, ANXA5, APLN, ARFIP1, ARHGAP28, ARID5B, ARL4A, ATF4, ATG14, ATOSA, ATP11B, ATP6V1D, BBX, BEST1, BTD, C1orf116, CADPS2, CARMIL1, CCDC102A, CCDC25, CCDC83, CCNG1, CCNO, CDC42EP3, CEBPG, CERT1, CLGN, CNPY3, COG3, COG5, COL5A2, COLEC12, CPEB3, CREB1, CRNKL1, CRYM, CUEDC1, CYFIP2, CYP2U1, DDX17, DEGS1, DENND1A, DIMT1, DNM1L, DOCK7, DTNA, ECI2, EFHC2, EFNA5, EFNB2, EGFR, ELMOD2, ELOC, ELOVL5, EPS15, ETF1, ETV6, EXTL2, EYA3, FAM110B, FAM135A, FERMT2, FGGY, FNBP1L, FOLH1, FRAT2, FTH1, FXYD3, FYRD1, FZD1, G3BP2, GABRB3, GARRE1, GBA2, GDPD1, GIMAP2, GLRX2, GORASP1, GPM6B, GRIK1, GSE1, GSTO2, GUCY1A1, H3-3B, HDDC2, HEBP2, HES6, HGD, HIGD1A, HOOK3, HOXC9, IGFBP3, IGSF3, IL10RB, IQCB1, ITGA5, ITGB1, JAG1, KBTBD11, KCMF1, KCNN2, KLHL20, L3MBTL3, LAMA3, LARP1, LONRF1, LRRFIP2, MACF1, MAOA, MAP1B, MAP2K5, MAP3K12, MAP7, MBD2, MBOAT2, ME2, MGAT2, MMP16, MTMR6, MTMR9, MYH10, MYLK, NCOA1, NDFIP2, NDP, NETO1, NFAT5, NFIB, NLK, NRP1, NUDT9, OCLN, OPRK1, PAK2, PAPSS1, PARD6G, PARP4, PBX1, PCBP2, PCCA, PCTP, PDE4D, PHACTR2, PIGH, PIGV, PKNOX2, PLGRKT, POLR3A, PPM1A, PPP2CB, PPP2R2C, PRKCA, PTPRR, RAB1A, RAB27A, RCN1, RELN, REPS2, RER1, RFX3, RGMB, RGS2, RIN2, RLN1, RNF14, RNF144B, ROBO3, RTN4, SEC24B, SEL1L, SELENBP1, SEMA3C, SESN1, SGK3, SH3YL1, SHROOM3, SIAH1, SIX4, SLC10A7, SLC18B1, SLC25A20, SLC35F2, SLC38A9, SLC43A1, SLC7A1, SLITRK3, SNX25, SOCS2, SORL1, SPRED1, SRPK2, ST6GAL1, ST7, STRBP, STXBP6, SUSD6, TARP, THOC5, THUMPD1, TJP1, TLE1, TMEM38B, TOM1L1, TOR1AIP1, TOX3, TPM1, TRIM33, TRIM36, TRIM68, TSC22D1, TSPYL2, TXNDC16, USP36, VAPA, WDR72, WRNIP1, YAP1, ZC3H14, ZNF365, ZNF462

Column: supp_gku281_nar-03481-x-2013-File007.xlsx-SupplementaryTable6-Unnamed_8
Caption: SUPPLEMENTARY DATA
Genes (285): AADAT, AAK1, ABCD4, ADAD2, ADAM10, ADNP, ADSL, AFTPH, AKAP13, ALAS2, ALKBH8, ANK3, ANKIB1, ANKRA2, ANKRD11, AP1G2, ARFIP1, ARID4A, ARRB1, ATF4, ATG12, ATP11B, ATP2C1, ATP6V1D, ATP9A, BFAR, BIRC6, BNIP2, BTD, C15orf40, C19orf12, C20orf144, C9orf85, CCDC25, CCDC85A, CCNY, CDC42EP3, CEP57, CFAP77, CLASP1, CLTC, CNBP, CNOT8, CNPY3, COG3, CPEB3, CRNKL1, CRYM, CSAD, CST3, CTTNBP2NL, DCBLD2, DCLRE1C, DCP1B, DENND1A, DERL1, DNAI4, DNAJA2, DNM1L, DOCK3, DPP10, DPP8, E2F5, EFCAB7, EHMT1, EIF2AK1, EIF4E, ELMOD2, ELOC, ELOVL5, EPS15, ETF1, EXOC2, EXTL2, EYA3, FAM174B, FBXL17, FBXL3, FBXW8, FKBP3, FNBP1L, FPGS, FRAT1, FYRD1, G6PD, GABRB3, GALK2, GARRE1, GBA2, GCOM1, GGCT, GNA12, GNAI3, GNAL, GPR155, GREB1, GSTO1, GSTO2, H3-3B, HACL1, HDAC9, HDDC2, HEATR5B, HEBP2, HEPACAM2, HIPK2, HNRNPA1L2, HNRNPU, HSPBAP1, HYDIN, ICA1, IFI35, IGBP1, INTS7, IRF6, ITGB1, KALRN, KBTBD2, KCNH6, KCTD14, KIAA0319L, KIF27, KLHL20, KSR2, LBP, LDB3, LEAP2, LONP2, LRRC1, LRRFIP1, LRRFIP2, MAD1L1, MAD2L1BP, MAGI1, MAP2K5, MAP7, MBD2, MBNL1, MGAT2, MIA3, MIGA1, MLN, MPZL3, MRTFB, MTMR9, MTPN, MYL12A, NARS1, NASP, NAV2, NBN, NDFIP2, NDUFAF2, NEK11, NFIC, NFX1, NFXL1, NLK, NME7, NR2F2, NSD3, NUDT12, NUFIP1, OCLN, OGFOD1, OPCML, OSBPL8, PAK2, PAPSS1, PARP11, PARP4, PCBP2, PCCA, PCTP, PDE11A, PDE4D, PEMT, PHAX, PIGH, PIGM, PIGV, PKD1L2, PKN1, POGZ, POLH, POLR3A, POU2F1, PPIL2, PPP2CB, PSEN1, PTGR2, PTGR3, PTPN12, PUS3, QNG1, RAB20, RAB27A, RABGAP1L, RALA, RD3, RER1, RFX3, RNF14, RNF144B, RNF216, RNF6, RO60, RPGR, RPLP1, RPS6KA2, RTN4, RUNDC1, SAXO2, SDCBP2, SEC24A, SEL1L, SESN1, SETX, SHOC2, SLC25A20, SLC38A10, SLC38A9, SLC4A1AP, SLC9A8, SMCHD1, SNRPN, SPAG1, SPAG8, SS18, ST7, STAMBP, STARD13, STAU2, STN1, STX16, STX18, SUGCT, SYNJ2BP, TADA3, TAF1A, TAF1B, TAF1D, TARS1, TAX1BP1, TBC1D5, TCF12, TES, THAP2, THOC5, TMEM87A, TNRC6B, TOR1AIP1, TPM1, TRAK1, TRIM33, TRIM44, TTC17, TTF1, TUSC3, TXNL1, TYW2, UBE4A, UGP2, USF3, USP22, USP32, USP36, USP49, VAC14, VPS13B, VPS16, VPS41, VTI1A, WDR5B, WTAP, XPNPEP3, XRCC2, ZCRB1, ZDHHC21, ZFAT, ZFC3H1, ZNF519, ZNF552, ZNF582, ZZZ3

Column: supp_gku281_nar-03481-x-2013-File007.xlsx-SupplementaryTable6-Unnamed_9
Caption: SUPPLEMENTARY DATA
Genes (17): ADAD2, ADSL, ANKRD11, C9orf85, GABRB3, GREB1, GSTO1, GSTO2, HIPK2, MIA3, NR2F2, PDE4D, SLC38A10, ST7, TAF1A, TNRC6B, XDH
